Paper: PMC3728312
Gene lists read by software from the paper's tables and supplementary files (Rummagene). Names were converted to human gene symbols, whatever the organism studied; row order is not kept.

Column: pone.0068840.pdf-1-Unnamed_0
Genes (17): ACTB BMP7 CDKN1C CITED2 CSN2 CTSF CXCL1 CYB561 H3-3A MMP2 MT3 POU1F1 PYGL SFXN1 SLC2A1 SNAI1 UGT1A9
